Paper: PMC11702590
Gene lists read by software from the paper's tables and supplementary files (Rummagene). Names were converted to human gene symbols, whatever the organism studied; row order is not kept.

Column: v1.xml-Table_2-Unnamed_0
Genes (17): KCNQ4 KCNQ2 KCNA10 KCNH5 KCNQ3 KCNQ5 KCNA6 KCNH4 KCNE1 KCNA5 KCNA2 KCNB2 KCNH7 KCNC2 KCNE2 KCNA3 KCNH3

Column: v1.xml-Table_2-Gene
Genes (13): KCNQ1 KCNH2 KCNH3 KCNH8 KCNA10 KCNQ5 KCNC1 KCNH7 KCNH4 KCNB1 KCNH5 KCNA1 KCNH1
